Gene lists read by software from the paper's tables and supplementary files (Rummagene). Names were converted to human gene symbols, whatever the organism studied; row order is not kept.

Genes (9): PRKCB, PRKCG, PRKCZ, PRKCE, PRKCD, PRKCI, PRKCH, PRKCQ, PRKCA
Column: DataSheet1.docx-2-Unnamed_1; DataSheet1.docx-2-Unnamed_7
Caption: Click here for additional data file

Paper: PMC8841516
